Paper: PMC6822543
Source: Rummagene, which extracts columns of genes from supplementary tables. Genes are given as human symbols even where the study used another organism, and not in the table's order.

Column: ddy184_supplmaterials_clean_v3.docx-1-Supplementary_Table_3_Significant_eQTL_3
Caption: × 10−8. Patterns of association in these genomic regions are illustrated using regional plots (**Supplementary Material, Fig. S1**)  Click here for additional data file
Genes (7): DBNDD1 DRC4 FANCA HERC2 IL13 IRF4 SPATA33
